Paper: PMC8428985
Gene lists read by software from the paper's tables and supplementary files (Rummagene). Names were converted to human gene symbols, whatever the organism studied; row order is not kept.

Column: mmc6.xlsx-Autoimmune_gene_expression-Table_S5b_Expression_levels_of_candidate_genes_for_autoimmune_disorders_in_COVID-19_patients_Avergae_normalized_values_were_shown_here
Caption: et al., 1995, interleukin receptors (IL2RG) and type II HLA complex (HLA-DOB) (Figure 5C; **Table S5**)  Table S5. Developing plasmablast signatures and autoimmunity-associated signatures of COVID-19 B cells, relative to Figure 5
Genes (25): CCL19, CCL20, CCL21, CCR6, CCR7, CR2, CXCL10, CXCL12, CXCL13, CXCR3, CXCR4, CXCR5, IL10, IL10RA, IL10RB, IL21, IL21R, IL2RG, IL6, IL6R, TNFRSF13C, TNFRSF14, TNFRSF17, TNFSF13, TNFSF13B

Column: mmc6.xlsx-B_sub-cluster_modules-Table_S5c_Gene_modules_for_B_cell_sub-clusters_and_plasmablast_subtypes_with_200_most_significantly_upregulated_genes_in_each_module
Genes (1729): AARS1, ABCA1, ABCA6, ABCB4, ABCB9, ABCG1, ABHD5, ABLIM1, ACADVL, ACAP1, ACE, ACP5, ACSF2, ACSM3, ACTB, ACTG1, ADA, ADAM15, ADAM23, ADAM28, ADAP1, ADAP2, ADARB1, ADD3, ADGRE5, ADK, ADPRM, AEBP1, AFDN, AFF3, AGMAT, AGO2, AHNAK, AICDA, AIM2, AIRE, AK8, AKAP13, ALG5, ALKAL2, ALOX5, ALOX5AP, AMD1, AMFR, ANAPC16, ANK2, ANK3, ANKAR, ANKRD11, ANKRD13A, ANKRD28, ANKRD44, ANLN, ANPEP, ANXA2, ANXA4, AP1S2, AP1S3, AP2S1, APBB1IP, APBB2, APCDD1, APLP2, APOBEC3B, APOL1, AQP3, AREG, ARF4, ARFGAP3, ARHGAP11A, ARHGAP24, ARHGAP25, ARHGAP45, ARHGEF18, ARID1B, ARID3A, ARID4B, ARID5A, ARID5B, ARL2, ARL4A, ARL4C, ARL4D, ARL6IP5, ARMH1, ARMH3, ARPC1B, ARPC3, ARPC4, ARPC5, ARPC5L, ARRB2, ARRDC2, ARRDC4, ARSA, ASF1B, ASPM, ATF7IP, ATF7IP2, ATP1B1, ATP2B1, ATP5F1E, ATP5IF1, ATP5MC2, ATP6V0E1, ATP6V1G1, ATXN1, ATXN7L3B, AURKA, AURKB, B2M, B4GALT1, B4GALT3, B9D1, BACE2, BACH2, BAHCC1, BAIAP3, BANK1, BASP1, BAZ2B, BBC3, BCAS4, BCAT1, BCL11A, BCL11B, BCL2, BCL2A1, BCL7A, BCLAF3, BEX4, BHLHE40, BICRAL, BIN1, BIRC3, BIRC5, BLK, BLOC1S2, BMP3, BRAF, BRCA1, BRI3, BRK1, BST2, BTBD3, BTF3, BTG1, BTG2, BTNL9, BUB1, BUB1B, C11orf58, C16orf54, C1GALT1C1, C1orf162, C1orf56, CA5B, CACNA1A, CADM1, CALHM6, CALM2, CALR, CALU, CAMK2D, CAMK2N1, CANX, CAPG, CAPN2, CAPNS1, CAPZB, CARMIL1, CARMIL2, CASP10, CASP3, CAST, CAV1, CAVIN2, CBLB, CBR3, CCDC141, CCDC167, CCDC186, CCDC187, CCDC191, CCDC24, CCDC28B, CCDC50, CCDC88A, CCL3, CCL4, CCNA2, CCNB1, CCNB2, CCND2, CCND3, CCNG2, CCNI, CCNL1, CCNQ, CCPG1, CCR10, CCR6, CCR7, CCSER1, CD180, CD19, CD1C, CD1D, CD200, CD200R1, CD22, CD24, CD247, CD27, CD320, CD37, CD38, CD40, CD44, CD48, CD52, CD53, CD55, CD68, CD69, CD70, CD72, CD74, CD79A, CD79B, CD80, CD81, CD82, CD83, CD84, CD86, CD9, CD96, CD99, CDC14A, CDC20, CDC25A, CDC40, CDC42, CDC42EP3, CDC45, CDC6, CDCA2, CDCA3, CDCA5, CDCA7, CDCA7L, CDCA8, CDK1, CDK14, CDKN1A, CDKN2D, CDKN3, CDT1, CEBPZOS, CEMIP2, CENPA, CENPE, CENPF, CENPM, CENPN, CENPU, CENPW, CEP128, CEP162, CEP295, CEP55, CFAP20, CFAP44, CFAP97, CH25H, CHAD, CHAF1A, CHD3, CHEK1, CHI3L2, CHID1, CHMP1B, CHMP5, CHPF, CHPT1, CHRNA1, CHRNE, CIB1, CIITA, CIMAP1B, CIRBP, CIRSR, CITED2, CKAP2L, CKAP4, CKS2, CLEC2D, CLEC4C, CLIC1, CLMB, CLN8, CLPTM1L, CLSPN, CMPK2, CMTM7, CNFN, CNKSR1, CNN2, CNN3, CNTNAP2, COBLL1, COCH, COL18A1, COL19A1, COL4A3, COL4A4, COL9A3, COMMD6, COMP, COPB2, COPG1, COQ7, COQ8A, CORO1A, CORO1B, CORO2B, CORO7, COTL1, CPEB4, CPED1, CPLANE1, CPNE5, CR1, CRACR2B, CRAMP1, CREB3L2, CREBRF, CRELD2, CRIP1, CRIP2, CRYBG1, CSGALNACT1, CSK, CSNK1D, CSNK1G3, CTAG2, CTNNAL1, CTSH, CTSS, CTSZ, CXCL14, CXCR3, CXCR4, CXCR5, CXXC5, CYB561A3, CYB5A, CYBA, CYBB, CYBC1, CYRIA, CYRIB, CYSLTR1, DAAM1, DAPP1, DBNDD1, DBNL, DCK, DCPS, DDAH2, DDIT3, DDIT4, DDOST, DDX21, DDX24, DDX5, DDX60, DDX60L, DEK, DELE1, DEPDC1, DEPDC1B, DERL1, DERL3, DGKD, DGKG, DHFR, DHRS9, DHX58, DIAPH1, DIAPH3, DIPK1B, DLGAP5, DNAH8, DNAJB1, DNAJB11, DNAJB9, DNAJC1, DNAJC3, DNAJC5B, DNASE1L3, DOCK10, DOK7, DOP1B, DRAP1, DSCAML1, DSP, DSTN, DTL, DTX1, DTX3L, DTX4, DUS2, DUSP1, DUSP15, DUSP2, DUSP8, DYNLT2B, DYRK2, E2F2, E2F8, EAPP, EBF1, EBI3, ECT2, EDEM1, EDEM2, EDEM3, EEA1, EEF1A1, EEF1B2, EEF1D, EEF1G, EEF2, EEIG1, EFHD2, EGR1, EGR2, EGR3, EHD1, EHD3, EIF1, EIF1AY, EIF1B, EIF2AK2, EIF2S3B, EIF3C, EIF3E, EIF3F, EIF4A1, EIF4G1, ELF2, ELL2, ELOA, ELP1, EML4, EML6, EMP3, EMSY, ENC1, ENDOD1, ENTPD1, ENTR1, EPB41L4A, EPC1, EPHA4, EPHB6, EPSTI1, ERBIN, ERCC6, ERLEC1, ERN1, ESCO2, ETS1, ETV7, EVI2B, EVL, EXO1, EZH2, EZR, FABP5, FADS3, FAM107B, FAM133B, FAM177B, FAM20C, FAM43A, FAM53C, FANCI, FAU, FBLN2, FBXO5, FBXO6, FBXW7, FCER2, FCGR2A, FCGR2B, FCMR, FCRL1, FCRL2, FCRL3, FCRL4, FCRL5, FCRLA, FEN1, FGD2, FGD4, FGD6, FGF2, FGL2, FGR, FKBP11, FKBP14, FKBP2, FKBP5, FLNA, FLNB, FMNL1, FNBP1, FNDC3A, FNDC3B, FOLR2, FOS, FOSB, FOXM1, FOXO1, FOXP1, FRAT2, FTH1, FTL, FUS, FUT7, FXYD1, FXYD5, FYB1, GABARAP, GABARAPL2, GADD45A, GADD45B, GADD45G, GALNTL6, GAPT, GAS6, GAS7, GATD1, GBP1, GBP4, GCC2, GCNT1, GCSAM, GDF11, GDPD5, GEN1, GFOD1, GGA1, GGH, GINS2, GLCCI1, GLDC, GLO1, GLRA3, GLRX, GLUL, GMFG, GMNN, GMPPA, GMPPB, GNA12, GNG11, GNG3, GNG7, GOLGA6L7, GOLGA8A, GOLGA8B, GPAT4, GPM6A, GPR137B, GPR18, GPR183, GPR34, GPSM3, GPX1, GPX4, GRAMD1C, GRHPR, GRK2, GRK3, GRN, GSN, GSTK1, GSX2, GTF3C6, GTSE1, GZMM, H1-10, H1-2, H1-4, H1-5, H2AC12, H2AC13, H2AC14, H2AC25, H2AC6, H2AX, H2AZ1, H2BC9, H3-3A, H3-3B, H3-5, H3C2, H3C3, H3C8, H4C3, HACD2, HACD4, HBB, HBP1, HCK, HDAC9, HDLBP, HELLS, HELZ2, HERC5, HERC6, HERPUD1, HES1, HES4, HHEX, HID1, HIF1A, HIGD2A, HINT1, HIP1, HIP1R, HIPK2, HIVEP3, HJURP, HLA-B, HLA-DMA, HLA-DMB, HLA-DOA, HLA-DOB, HLA-DPA1, HLA-DPB1, HLA-DQA1, HLA-DQA2, HLA-DQB1, HLA-DQB2, HLA-DRA, HLA-DRB1, HLA-DRB5, HLA-E, HLA-F, HM13, HMGA1, HMGB1, HMGB3, HMMR, HMOX1, HNRNPA1, HOMER3, HOPX, HRK, HS3ST1, HSH2D, HSP90B1, HSPA13, HSPA2, HSPA5, HSPA8, HSPB1, HSPD1, HVCN1, HYOU1, ICE1, ICE2, ICOSLG, ID1, ID3, IDH2, IDI1, IER2, IER5, IER5L, IFI16, IFI27, IFI27L1, IFI35, IFI44, IFI44L, IFI6, IFIH1, IFIT1, IFIT2, IFIT3, IFITM1, IFITM2, IFITM3, IFNAR2, IFNGR2, IFRD1, IFT57, IGF1, IGFBP4, IL10RA, IL13RA1, IL24, IL2RA, IL4R, IL6, IL6R, IL7R, ILK, INTS11, INTS6, INTS6L, IQSEC1, IRAG2, IRF1, IRF4, IRF7, IRF8, IRF9, IRS2, ISG15, ISG20, ITGAM, ITGAX, ITGB1, ITGB2, ITGB7, ITM2B, ITM2C, ITSN2, JAM3, JAZF1, JCHAIN, JMJD1C, JPT1, JSRP1, JUN, JUNB, JUND, JUP, KANK2, KCNG1, KCNK6, KCNN3, KCNN4, KDELR1, KDELR2, KDM4B, KDM6B, KHDC4, KHDRBS2, KIAA0040, KIF11, KIF14, KIF15, KIF22, KIF23, KIF2C, KIF4A, KIFC1, KLF10, KLF2, KLF3, KLF4, KLF6, KLF9, KLHL24, KLK1, KMO, KMT2E, KMT5B, KPNA2, KREMEN2, KRR1, KYNU, LAIR1, LAMP3, LAMTOR2, LAP3, LAPTM5, LARGE1, LARGE2, LARP1B, LAT2, LAX1, LBH, LCOR, LCP1, LDHA, LFNG, LGALS1, LGALS3, LGALS3BP, LGALS9, LILRA4, LILRB1, LILRB2, LILRB4, LIMD2, LIMS2, LITAF, LMAN1, LMAN2, LMNB1, LMO2, LRR1, LRRC25, LRRC59, LRRC73, LRRFIP1, LRRK2, LSP1, LTA4H, LTB, LUC7L3, LY6E, LY86, LY9, LY96, LYL1, LYN, LYPLAL1, LYST, LYZ, MACF1, MACROD2, MAD2L1, MAGT1, MAML3, MAN1A1, MANEA, MANF, MAP1LC3A, MAP2K2, MAP3K8, MAP4K1, MAP4K3, MAPK10, MAPK11, MARCHF1, MARCHF9, MARCKS, MARCKSL1, MARF1, MAT2A, MATR3, MAZ, MCM10, MCM2, MCM3, MCM4, MCM6, MCM7, MCOLN2, MCTP1, MCTP2, MCUB, MDM4, MED30, MEF2A, MEF2C, MEI1, MELK, METRNL, MFAP5, MGAT1, MGAT4A, MICU2, MID1IP1, MIDN, MILR1, MIS18BP1, MKI67, MKNK2, MLEC, MME, MMP17, MND1, MNDA, MOB1A, MPEG1, MPHOSPH8, MRE11, MRNIP, MRPL40, MS4A1, MS4A7, MSI2, MT-ATP6, MT-CO1, MT-CO2, MT-CO3, MT-CYB, MT-ND1, MT-ND2, MT-ND3, MT-ND4, MT-ND6, MT1F, MT2A, MTARC2, MTERF4, MTHFD2, MTMR14, MTPN, MTSS1, MX1, MX2, MXI1, MYADM, MYBL2, MYBPC2, MYC, MYDGF, MYH9, MYL12A, MYL12B, MYO1C, MYO1D, MYO1F, MYO1G, MYO7B, MZB1, N4BP2L1, N4BP2L2, NACA, NACA2, NANS, NAP1L1, NAXD, NBPF1, NBPF10, NBPF11, NBPF12, NBPF15, NCAPG, NCAPG2, NCAPH, NCBP3, NCF1, NCF2, NCF4, NCK2, NCOA7, NCOR2, NCR3, NDC80, NEB, NEIL1, NEK6, NETO1, NEU1, NEXN, NFKB1, NFKB2, NFKBIA, NFKBID, NFKBIZ, NIBAN1, NIBAN3, NICOL1, NIPAL2, NLRC5, NME1, NME4, NMI, NMRK1, NOMO1, NOP53, NPIPA7, NR1H2, NR4A1, NR4A2, NRARP, NRCAM, NSD3, NSMCE3, NT5C3A, NT5C3B, NT5DC2, NT5E, NTNG1, NUB1, NUCB2, NUF2, NUGGC, NUSAP1, NXPE3, NXPH4, OAS1, OAS2, OAS3, OASL, OGA, OIP5, OPTN, ORC1, OS9, OSBPL10, OSER1, OSTC, OTUD1, OXGR1, P2RY14, P4HB, PABPC1, PABPC3, PAG1, PAICS, PAQR7, PARP10, PARP12, PARP14, PARP15, PARP9, PATJ, PAX5, PAXX, PBK, PBX4, PBXIP1, PCBP2, PCDH9, PCIF1, PCLAF, PCNA, PCNX1, PCNX4, PCSK6, PCSK7, PDCD1, PDCD4, PDCD6IP, PDE4B, PDE4D, PDIA4, PDIA5, PDIA6, PDK1, PDK3, PDLIM1, PDLIM2, PDXK, PEA15, PEBP4, PEG10, PELI1, PF4, PFDN5, PGGHG, PGLS, PGRMC2, PHACTR1, PHC1, PHEX, PHF11, PHF19, PHF20, PHGDH, PHKB, PIBF1, PIK3AP1, PIK3CA, PIK3IP1, PIKFYVE, PIM2, PIM3, PIP, PIP4K2A, PIP4P1, PITPNC1, PIWIL1, PKHD1L1, PKIG, PKMYT1, PLAAT2, PLAC8, PLCL1, PLD4, PLEK, PLEKHA1, PLEKHA2, PLEKHF2, PLEKHG1, PLEKHG7, PLEKHJ1, PLEKHO1, PLK1, PLK2, PLK3, PLK4, PLP2, PLPP2, PLPP3, PLPP5, PLSCR1, PLXNB3, PLXNC1, PMAIP1, PMEPA1, PNISR, PNN, PNOC, PNPT1, PNRC1, POC1A, POLD4, POLQ, PON2, POU2F2, PPBP, PPDPF, PPIB, PPM1K, PPP1CA, PPP1R14A, PPP1R15A, PPP1R16B, PPP1R17, PPP1R18, PPP1R3G, PPP4R3A, PPP4R3B, PRAG1, PRCD, PRDM1, PRDM2, PRDX3, PRDX4, PREB, PREX1, PRKCB, PRMT9, PRR13, PRR7, PRXL2C, PSAP, PTAFR, PTGES3, PTK2, PTMA, PTMS, PTP4A2, PTPN1, PTPN12, PTPN18, PTPN6, PTPRC, PTPRCAP, PTPRJ, PTRHD1, PTTG1, PWWP2B, PXDC1, PYCARD, PYHIN1, R3HDM4, RAB11A, RAB11FIP1, RAB21, RAB29, RAB31, RAB33A, RABGAP1L, RACK1, RALGPS2, RAPGEF5, RASGEF1B, RASGRP1, RASGRP2, RASSF2, RASSF6, RBCK1, RBM38, RBM39, RBM47, RBPMS2, RCSD1, REL, RESF1, RETREG1, RETREG2, RETREG3, REX1BD, RFC4, RGPD1, RGS10, RGS2, RHBDF2, RHEX, RHOB, RHOBTB2, RHOBTB3, RHOF, RHOG, RHOH, RIC3, RIGI, RILPL2, RIMKLB, RIN3, RIPOR1, RIPOR2, RMP64, RNASE6, RNASET2, RNF141, RNF144A, RNF213, RNMT, RPGR, RPL10, RPL10A, RPL11, RPL12, RPL13, RPL13A, RPL14, RPL15, RPL17, RPL18, RPL18A, RPL19, RPL21, RPL22, RPL23, RPL23A, RPL24, RPL26, RPL27, RPL27A, RPL28, RPL29, RPL3, RPL30, RPL31, RPL32, RPL34, RPL35, RPL35A, RPL36, RPL36A, RPL37, RPL37A, RPL38, RPL39, RPL41, RPL5, RPL6, RPL7, RPL7A, RPL8, RPL9, RPLP1, RPLP2, RPN1, RPN2, RPS10, RPS11, RPS12, RPS13, RPS14, RPS15, RPS15A, RPS16, RPS17, RPS18, RPS19, RPS2, RPS20, RPS21, RPS23, RPS24, RPS25, RPS26, RPS27, RPS27A, RPS28, RPS29, RPS3, RPS3A, RPS4X, RPS4Y1, RPS4Y2, RPS5, RPS6, RPS7, RPS8, RPS9, RPSA, RPSA2, RRAS2, RRBP1, RRM1, RRM2, RSAD2, RSL24D1, RSRP1, RTF2, RTL8B, RTN4R, RTP5, RUBCN, RUBCNL, RUNX3, RYR1, S100A10, S100A11, S100A12, S100A4, S100A6, S100A8, S100A9, S100Z, S1PR4, SAMD4A, SAMD9, SAMD9L, SAMHD1, SAMSN1, SAP18, SAR1B, SARAF, SAT1, SATB1, SBDS, SC5D, SCARB2, SCIMP, SCN3A, SCRN1, SCX, SDC1, SDC3, SDF2L1, SDR16C5, SEC11C, SEC13, SEC14L1, SEC24A, SEC24D, SEC61A1, SEL1L, SELENOF, SELENOH, SELENOM, SELENOS, SELENOW, SELL, SEMA4A, SEMA4B, SEMA7A, SEPTIN6, SEPTIN7, SERINC2, SERPINB1, SERPINB6, SERPINB8, SERTAD1, SERTAD3, SESN1, SETX, SF1, SGPP1, SH3BGRL3, SH3BP2, SH3BP5, SHCBP1, SHFL, SHISA5, SHISA8, SHISAL2A, SIGIRR, SIGLEC10, SIGLEC6, SIL1, SINHCAF, SIPA1, SIRAL2, SKA1, SKA3, SKAP1, SLAMF7, SLC11A1, SLC1A4, SLC25A29, SLC25A4, SLC25A5, SLC25A6, SLC2A3, SLC35B1, SLC35D2, SLC38A1, SLC38A10, SLC38A5, SLC39A7, SLC43A3, SLC44A1, SLC75A1, SLCO4C1, SLF1, SLF2, SLFN5, SMAGP, SMAP2, SMARCB1, SMC2, SMC4, SMC6, SMDT1, SMIM14, SMOC2, SMPD3, SNAI1, SNCB, SND1, SNN, SNRPG, SNTA1, SNX10, SNX2, SNX22, SNX29, SNX3, SNX7, SNX8, SNX9, SOCS1, SORL1, SOX4, SOX5, SP100, SP110, SP140, SPAG5, SPARC, SPART, SPATA13, SPATS2, SPC24, SPC25, SPCS3, SPI1, SPIB, SPINT2, SPOCK2, SPON1, SPON2, SPRING1, SPRY1, SPTBN4, SRGN, SRP14, SRP54, SRPRB, SRSF5, SRSF7, SSBP2, SSBP3, SSBP4, SSPN, SSR1, SSR3, SSR4, ST14, ST3GAL5, ST6GALNAC4, STAC3, STAG3, STAMBPL1, STAT1, STAT2, STAT6, STIL, STK17A, STK26, STMN1, STRADB, STRBP, STT3A, STT3B, STX7, SUGCT, SUMO2, SUSD5, SUSD6, SWAP70, SYF2, SYK, SYNPO, SYPL1, SYT1, SYT11, SYT17, SYTL1, TAF1D, TAGAP, TAGLN2, TAMALIN, TANK, TAPT1, TAS1R3, TBC1D10C, TBC1D9, TBCB, TBKBP1, TBX21, TCAF1, TCEA1, TCF19, TCF4, TCF7, TCF7L1, TCL1A, TCL1B, TCOF1, TCP11L2, TCTN1, TDRD15, TENT2, TENT5A, TENT5C, TEPSIN, TERF2, TESC, TET2, TEX9, TFDP2, TFEB, TFEC, TGIF1, THAP12, THEMIS2, THRAP3, TIAM2, TIMP1, TK1, TKT, TLE1, TLE5, TLN1, TLR10, TMC6, TMED10, TMED9, TMEM106C, TMEM123, TMEM131L, TMEM154, TMEM208, TMEM214, TMEM238, TMEM243, TMEM266, TMEM268, TMEM273, TMEM40, TMEM67, TMEM71, TMSB10, TMSB4X, TNF, TNFAIP8, TNFRSF13B, TNFRSF13C, TNFRSF17, TNFRSF18, TNFRSF1B, TNFSF10, TNFSF13B, TNFSF9, TNIP2, TNS3, TOB1, TOB2, TOMM7, TOP1MT, TOP2A, TOR3A, TOX, TOX2, TP53I11, TPI1, TPM3, TPST2, TPT1, TPX2, TRA2A, TRA2B, TRADD, TRAF3IP3, TRAF4, TRAF5, TRAM1, TRAM2, TRANK1, TRAPPC1, TRIB1, TRIM22, TRIM38, TRIP13, TRIR, TROAP, TSC22D3, TSHZ2, TSPAN13, TSPAN3, TSPAN33, TSPYL1, TSTD1, TTC14, TTC39C, TTK, TTN, TUBA1A, TUBA1B, TUBB, TUBB2A, TUBB4B, TUBB6, TUBG1, TUG1, TUNAR, TUT4, TUT7, TWF2, TXN, TXNDC11, TXNDC15, TXNDC5, TXNIP, TYMS, UACA, UAP1, UBA5, UBA52, UBALD2, UBASH3B, UBB, UBC, UBE2C, UBE2I, UBE2J1, UBE2L6, UBE2N, UBE2S, UBE2T, UBXN1, UBXN11, UCP2, UGCG, UNC93B1, UPK3BL1, USF3, USO1, USP12, USP15, USP18, UTF1, UTRN, UTY, VAMP2, VASP, VAV3, VCP, VIM, VIRMA, VNN2, VOPP1, VPREB1, VPREB3, VPS13C, WAPL, WARS1, WASF1, WASHC2A, WASHC2C, WASHC4, WDFY2, WDFY4, WDR49, WHAMM, WIPI1, WNT16, WSB1, XAF1, XBP1, YBEY, YBX3, YPEL1, YPEL3, YPEL5, ZBP1, ZBTB10, ZBTB16, ZBTB20, ZBTB32, ZBTB38, ZBTB7A, ZC3H11A, ZCCHC10, ZCCHC2, ZCCHC7, ZDHHC14, ZDHHC21, ZEB2, ZFAND6, ZFP14, ZFP36, ZFP36L1, ZFP36L2, ZNF296, ZNF318, ZNF331, ZNF385B, ZNF397, ZNF669, ZNF804A, ZNF821, ZNF92, ZSCAN18, ZWINT, ZYX, ZZZ3

Column: mmc4.xlsx-Gene_Modules_Neutrophils-Table_S3b_Gene_modules_for_neutrophil_sub-clusters_with_200_most_significantly_upregulated_genes_in_each_module_Student_t_tests_were_applied
Caption: including 3 FCGR3B+ mature sub-clusters and 2 FCGR3B- immature sub-clusters (Figures 3A and S5B; **Table S3**)  Table S3. Gene modules and DEGs of neutrophil and macrophage sub-clusters, relative to Figure 3
Genes (820): ABCA13, ABTB1, ACOT9, ACSL1, ACSL4, ACTB, ACTG1, ACTR2, ADAM15, ADD3, ADGRE2, ADGRE5, ADISSP, ADSS2, AGL, AGPS, AIG1, ALOX5AP, ALPL, ANKRD28, ANLN, ANO10, ANP32A, ANP32B, ANP32E, ANXA1, ANXA2R, ANXA3, ANXA4, ANXA6, AP2S1, AP3S1, APBB1IP, APMAP, APOBEC3A, APOBR, APOL6, APP, APPL1, AQP9, ARFGEF1, ARHGAP26, ARHGDIB, ARHGEF40, ARL5B, ARL8B, ARPC3, ARPC5, ASPM, ATAD2, ATAD5, ATF3, ATP5MG, ATP5MJ, ATP6V0C, ATP6V1B2, ATP8A1, ATP8B4, AZIN1, AZU1, B2M, BARD1, BASP1, BBLN, BCL2A1, BCL6, BEX1, BIRC5, BLOC1S1, BOD1L1, BPI, BRCA2, BRI3, BTG1, BTG2, C16orf54, C1orf56, C21orf58, C5AR1, C9orf78, CALM1, CAMP, CANX, CAP1, CAPG, CARD16, CASP1, CASP4, CBX5, CCDC125, CCDC14, CCDC85B, CCL2, CCL3, CCL3L1, CCL4, CCL4L2, CCL8, CCNA2, CCND2, CCND3, CCNE2, CCPG1, CCR1, CCRL2, CD14, CD164, CD177, CD22, CD24, CD274, CD37, CD46, CD55, CD68, CD69, CD83, CDA, CDC42EP3, CDC42SE1, CDCA7L, CDK5RAP2, CDK6, CDKN1A, CDT1, CEACAM1, CEACAM21, CEACAM6, CEACAM8, CEBPB, CEBPD, CEBPE, CENPF, CENPK, CENPU, CENPW, CFLAR, CHI3L1, CHIT1, CHMP2A, CIRSR, CITED4, CKAP2, CKAP4, CKLF, CKS1B, CLC, CLCN7, CLEC11A, CLEC12A, CLEC2B, CLEC7A, CLIC1, CLINT1, CLSPN, CMPK2, CMTM2, COL17A1, COMMD6, COPS9, COQ7, CORO1A, COTL1, COX4I1, COX5A, COX6C, COX7A2L, COX7C, COXFA4, COXFA4L3, CPD, CPNE3, CPPED1, CPQ, CR1, CREB5, CREM, CSF2RB, CSF3R, CST7, CSTA, CTSG, CTSS, CXCL1, CXCL10, CXCL16, CXCL2, CXCL8, CXCR1, CXCR2, CXCR4, CYBB, CYFIP2, CYP4F3, CYTH4, CYTIP, DCTN5, DDIT3, DDX5, DDX60L, DEFA4, DEK, DHFR, DHX58, DIP2A, DNAH17, DNM1L, DNMT1, DOCK4, DOCK5, DSC2, DUSP1, DUT, DYNLT1, EEF1A1, EEF1B2, EEF1D, EEIG2, EFHD2, EGLN1, EGR1, EGR3, EIF1AX, EIF3E, EIF3L, ELANE, EMB, ENO1, ENPP4, EPSTI1, ERGIC1, ETHE1, EVI2B, EZH2, F5, FAM107B, FAM217B, FANCI, FAR2, FBXO5, FBXO9, FCER1G, FCGR2A, FCGR3A, FCGR3B, FCGRT, FCN1, FFAR2, FGL2, FKBP8, FNIP2, FOS, FOSB, FOXM1, FOXO3, FPR1, FPR2, FRAT2, FTH1, FTL, FUT4, FYB1, G0S2, GABARAP, GABBR1, GADD45A, GADD45B, GALM, GAPDH, GBP1, GBP2, GBP3, GBP4, GBP5, GCA, GCH1, GIMAP4, GK, GLA, GLUL, GMFG, GNPDA1, GPI, GPSM3, GRINA, GSN, GSTP1, GTF2B, GTSE1, GYG1, H1-10, H1-3, H1-4, H1-5, H2AC19, H2AZ1, H2AZ2, H3-3A, H3-3B, H3C2, H4C3, HBB, HCAR2, HCAR3, HCK, HCST, HDGF, HELLS, HERC5, HES4, HLA-A, HLA-B, HLA-C, HLA-DRA, HLA-E, HMGB1, HMGB2, HMGN1, HMGN2, HMOX1, HNRNPA1, HNRNPAB, HNRNPH1, HNRNPLL, HP, HP1BP3, HSD17B12, HSH2D, HSP90B1, HSPA1B, HSPA6, HYCC2, IDH2, IDO1, IDS, IER2, IER3, IFI16, IFI27, IFI30, IFI35, IFI44, IFI44L, IFI6, IFIH1, IFIT1, IFIT2, IFIT3, IFIT5, IFITM1, IFITM2, IFITM3, IFNAR1, IGSF6, IKZF1, IL1B, IL1R2, IL1RN, IL4R, INHBA, IQGAP1, IRAK2, IRF1, IRF7, ISG15, ISG20, ITGAM, ITGAX, ITM2B, JAML, JMJD1C, JPT1, JUNB, JUND, KATNBL1, KCNJ15, KIF11, KLF2, KLF3, KLF4, KNL1, LAIR1, LAMP3, LAPTM5, LCN2, LCP2, LDHA, LGALS3, LILRB3, LIMD2, LIMK2, LITAF, LPCAT1, LPGAT1, LRG1, LRP10, LRRK2, LSM5, LSM7, LSP1, LST1, LTA4H, LTB, LTF, LY6E, LY96, LYN, LYZ, MACIR, MAD2L1, MAFF, MAML2, MAP1LC3B, MAP3K1, MBOAT7, MCEMP1, MCL1, MCM4, MCM7, MCTP2, METTL9, MGAM, MGAT4A, MGLL, MGST1, MIDN, MIS18BP1, MKI67, MME, MMP25, MMP8, MMP9, MMS22L, MNDA, MOV10, MPHOSPH9, MPO, MRPL51, MSL1, MSRA, MSRB3, MT-ATP6, MT-CO1, MT-CO2, MT-CO3, MT-CYB, MT-ND1, MT-ND3, MT-ND4, MT-ND5, MT2A, MTDH, MX1, MX2, MXD1, MYADM, MYB, MYH9, MYL6, MYO1F, MZT2A, MZT2B, NABP1, NADK, NAIP, NAMPT, NAP1L1, NAPA, NASP, NBN, NCAPG2, NCF1, NCF2, NCF4, NCOA1, NDUFB11, NDUFB9, NDUFS5, NFE2, NFIL3, NFKBIA, NFKBIZ, NIBAN1, NINJ1, NKG7, NMI, NOP10, NPC2, NPM1, NRIP1, NSMAF, NSUN5, NT5C3A, NUCB2, NUCKS1, NUCLEOLIN, NUDT1, NUMB, NUP214, NUSAP1, OAS1, OAS2, OAS3, OASL, OAZ1, OLR1, OR6N1, ORC6, ORM1, OSBPL8, OSM, OST4, P4HB, PA2G4, PABPC1, PADI4, PARP12, PARP14, PAXBP1, PCLAF, PCNA, PCOLCE2, PDE4B, PDIA6, PDXK, PDZD8, PELI1, PFN1, PGS1, PHACTR1, PHF21A, PI3, PICALM, PILRA, PIM3, PLAC8, PLAU, PLAUR, PLBD1, PLCG2, PLEK, PLEKHG2, PLK3, PLP2, PLPP3, PLSCR1, PLXNC1, PMAIP1, PML, PNPLA8, PNPT1, PNRC1, POLE, POLQ, POLR2L, PPIA, PPIF, PPP1R10, PPP1R15A, PPP2R5A, PRAM1, PRELID1, PREX1, PROK2, PRTN3, PSMA7, PSMB7, PSME1, PTBP1, PTEN, PTGS2, PTMA, PTPRC, PTPRE, PTTG1, PTX3, PYCARD, PYGL, R3HDM4, RAB11FIP1, RAB13, RAB20, RAB27A, RAB31, RACK1, RAE1, RALGDS, RASGEF1B, RASSF3, RBBP7, RBBP9, RBP7, RBX1, RESF1, RETN, RFLNB, RGCC, RGL4, RGS18, RGS19, RGS2, RHOH, RICTOR, RIGI, RIOK3, RIPOR2, RLIG1, RNASE2, RNASE3, RNASEH2B, RNASEH2C, RNASET2, RNF10, RNF144B, RNF149, RNF213, ROMO1, RPA3, RPH3A, RPN2, RRM1, RRM2, RSAD2, RSL24D1, RSU1, RTP4, S100A11, S100A12, S100A4, S100A8, S100A9, S100P, SAMD9L, SAMHD1, SARAF, SAT1, SBNO2, SCD, SCP2, SDCBP, SEC63, SECTM1, SELL, SELPLG, SERBP1, SERPINA1, SERPINB9, SERPING1, SET, SFPQ, SFXN1, SGTB, SH3BGRL3, SH3GLB1, SHCBP1, SHISA5, SHKBP1, SIGLEC10, SLAMF7, SLC11A1, SLC25A13, SLC25A24, SLC25A37, SLC2A5, SLC31A1, SLC3A2, SLC43A3, SLC44A1, SLC75A1, SLC7A11, SLCO3A1, SLFN13, SLPI, SMAP2, SMC2, SMC4, SMCHD1, SNRPD2, SNRPF, SNX3, SOCS1, SOD2, SORL1, SORT1, SP100, SP110, SP140, SPATA13, SPHK1, SPI1, SPN, SPNS3, SQSTM1, SREK1IP1, SRGAP2, SRGN, SRSF10, SRSF3, SSR4, STAT2, STAT5B, STEAP4, STK17B, STMN1, STOM, SUCLG1, SUSD3, SVIP, SYNE1, TACSTD2, TAGAP, TAGLN2, TALDO1, TANK, TAOK1, TAP1, TBC1D2, TBC1D7, TCN1, TENT5A, TESC, TET2, TFDP1, TFEC, TFF3, TGFB1, TGIF1, TIMP2, TK1, TLCD4, TLE3, TLR1, TLR10, TLR4, TLR5, TLR6, TLR8, TMEM106C, TMEM140, TMEM154, TMEM87A, TMPO, TNF, TNFAIP3, TNFAIP6, TNFAIP8, TNFRSF10C, TNFRSF14, TNFSF10, TNFSF13B, TNFSF14, TOM1, TOMM7, TOP2A, TP53I3, TPM1, TPM4, TPT1, TPX2, TREM1, TRIB1, TRIM22, TRIM25, TSC22D3, TSPAN2, TSPO, TUBA1A, TUBA1B, TUBB, TUT7, TXNIP, TYMS, TYROBP, UBC, UBE2B, UBE2C, UBE2D1, UBE2L6, UBE2R2, UGCG, UGP2, UPP1, UQCRH, USP1, USP10, USP18, VAMP8, VAPA, VASP, VAT1, VCL, VEGFA, VEPH1, VIM, VMP1, VNN2, VRK1, VSIR, VSTM1, WARS1, WAS, WDR76, WIPF1, XAF1, XPO6, XRCC5, YPEL3, YPEL5, YWHAB, YWHAH, ZBP1, ZDHHC18, ZDHHC19, ZFP36, ZFP36L1, ZNF367, ZNF467, ZNF770, ZNFX1, ZNG1B

Column: mmc5.xlsx-platelet_sub-cluster_modules-Table_S4a_Gene_modules_for_platelet_sub-clusters_with_200_most_significantly_upregulated_genes_in_each_module
Caption: of hemostasis, wound healing and blood coagulation were also observed in PLT0 (Figure S13A; **Table S4**)  Table S4. Gene modules and pro-thrombosis genes in platelets of COVID-19 patients, relative to Figure 4
Genes (971): ABHD17A, ABLIM1, ABTB1, ACADVL, ACP1, ACRBP, ACSBG1, ACTB, ACTG1, ACTN1, ADAR, ADD1, ADI1, ADISSP, AHCTF1, AHR, AKAP19, AKIRIN1, AKIRIN2, AKR7A2, ALAD, ALDOA, AMFR, AMN1, ANAPC5, ANK1, ANKRD9, ANO6, ANXA11, ANXA3, ANXA5, ANXA7, AP2S1, APMAP, APOBEC3A, APRT, AQP10, ARF1, ARF4, ARG2, ARHGAP18, ARHGAP45, ARHGDIB, ARHGEF12, ARID4A, ARID4B, ARL2, ARL6IP4, ARLN, ARMC3, ARPC1B, ARPC5, ARRB1, ARRB2, ARRDC3, ASAH1, ASAP1, ASAP2, ATF7IP, ATOX1, ATP2A3, ATP5MC2, ATP6V1B2, ATP9A, B2M, B3GNT2, B4GALT1, BAMBI, BANF1, BANK1, BBC3, BBLN, BEND2, BET1, BEX3, BIN2, BLZF1, BMP6, BNIP3L, BRD3, BSG, BST2, BTBD6, BTN3A2, C12orf75, C19orf33, C1orf198, C1orf87, CABP5, CACNA2D2, CALD1, CALM3, CALR, CAMK1, CANX, CAPN2, CAPZB, CARD19, CARHSP1, CAV2, CAVIN2, CBR4, CBX3, CCDC174, CCDC3, CCDC85B, CCDC88C, CCDC92, CCL3L1, CCL5, CCND3, CCNY, CD151, CD36, CD38, CD52, CD58, CD63, CD68, CD69, CD74, CD82, CD9, CD99, CDC14B, CDC42BPA, CDC42SE2, CDC5L, CDHR1, CDK2AP2, CDKN1A, CDKN2AIP, CDKN2D, CDYL, CENPT, CENPU, CFL1, CGRRF1, CHAMP1, CHIC2, CHMP6, CHST13, CHST2, CIRSR, CISD2, CKB, CLCN3, CLDN5, CLEC1B, CLEC2L, CLIC1, CLK1, CLK4, CLU, CMC2, CMPK2, CMTM2, CNN2, CNPY3, CNST, COL4A2, COMMD3, COMT, COTL1, COX6A1, COX7A2, COX8A, COXFA4, CPEB4, CRBN, CREBRF, CRYL1, CRYM, CSRP1, CST3, CST7, CTDSPL, CTNNBIP1, CTSA, CTSC, CTSD, CTSW, CTTN, CXCL16, CXCL5, CYB5R3, CYBA, CYCS, DAB2, DAP, DAPP1, DBNL, DCLRE1A, DDIT3, DDOST, DDX24, DDX52, DENND2C, DENND4A, DENND6B, DEPP1, DHRS3, DHX29, DMTN, DNAJB6, DPP7, DPY19L1, DSTN, DUSP11, DUSP22, DYNLL1, DYNLT3, E2F1, EAPP, EEF1A1, EEF1B2, EEF1D, EEF2, EGLN3, EIF1B, EIF2AK1, EIF2AK2, EIF3F, EIF3J, EIF3L, EIF4E, EIF5, ELF1, EMC3, EMILIN1, ENDOD1, ENKUR, ENO1, ENSA, EPB41L3, EPSTI1, ERP44, ERV3-1, ESAM, ETFA, EVA1B, EVL, EXPH5, F13A1, FAM110A, FAM162A, FAM234A, FARSB, FCER1G, FCGR2A, FERMT3, FGFR1OP2, FHL1, FHL2, FHL3, FIP1L1, FKBP11, FKBP1A, FKBP8, FLNA, FLOT1, FOS, FOSB, FOXP1, FRMD3, FRMD4B, FTH1, FTL, FURIN, G3BP2, GADD45A, GADD45G, GAMT, GAPDH, GAS2L1, GATA2, GCKR, GFI1B, GGH, GLA, GLOD5, GLUL, GLYR1, GMPS, GNAS, GNAZ, GNB1, GNG11, GNLY, GPAA1, GPI, GPX4, GRAP2, GRHL1, GSN, GSTA1, GSTK1, GSTO1, GSTP1, GSTT2B, GTF2B, GTF2I, GTF3C6, GTPBP2, GUCD1, H1-3, H1-4, H2AC11, H2AC25, H2AC6, H2AC8, H2AJ, H2BC11, H2BC15, H2BC21, H2BC5, H2BC9, H3-3B, H3C10, H4C14, H4C8, HBA1, HBA2, HBB, HBD, HBE1, HBG2, HCST, HDGF, HDIP1, HEMGN, HEXIM1, HEXIM2, HGD, HHEX, HINT1, HK1, HLA-A, HLA-B, HLA-C, HLA-DPA1, HLA-DPB1, HLA-DRA, HLA-DRB1, HLA-DRB5, HLA-E, HMG20B, HMGA1, HMGB1, HMGN1, HNRNPA1, HNRNPH3, HNRNPLL, HOMER2, HPSE, HSBP1, HSD17B12, HSP90B1, HSPA8, HSPB1, HTATIP2, IARS1, ID2, IDS, IFI27, IFI27L2, IFI35, IFI44L, IFI6, IFIT1, IFITM1, IFITM2, IFITM3, IFNGR1, IFRD1, IGFBP2, ILK, IMPA2, INAFM2, ING2, INKA1, IRF7, ISG15, ISG20, ITGA2B, ITGAM, ITGB1, ITGB3, ITGB3BP, ITGB5, ITM2A, ITM2B, ITM2C, JAK3, JAM3, JCHAIN, JKAMP, JOSD2, KAZN, KCTD20, KIAA1586, KIF2A, KIFAP3, KIFC3, KLF10, KLF3, KLHDC8B, KLHL24, KLHL5, LAMC1, LAMP5, LAMTOR1, LAP3, LAPTM5, LDLRAP1, LEFTY1, LGALS1, LGALS12, LGALS3BP, LGALSL, LHFPL2, LHFPL6, LIMS1, LIPA, LMNA, LSM4, LUC7L3, LXN, LY6E, LY6G6F, LYL1, LYPLAL1, LYZ, M1AP, MACF1, MACIR, MACO1, MAD2L1BP, MAGED2, MALL, MANF, MAP1A, MAP1LC3A, MAP2K3, MAP3K7CL, MARCHF2, MARCHF7, MAX, MAZ, MBTD1, MCEMP1, MEIS1, MEPCE, MFN2, MFNG, MFSD1, MGAT4B, MGLL, MIF, MIGA2, MINDY1, MIS18BP1, MKRN1, MLEC, MLH3, MLXIP, MMD, MMP1, MMP24OS, MMRN1, MOB1B, MOB2, MOB3C, MOB4, MPP1, MPST, MRPL36, MSANTD3, MT-ATP6, MT-CO1, MT-CO2, MT-CO3, MT-CYB, MT-ND1, MT-ND2, MT-ND3, MT-ND4, MT-ND5, MT1X, MTPN, MTRF1L, MTURN, MX1, MYCT1, MYDGF, MYEOV, MYH9, MYL12A, MYL4, MYL6, MYL9, MYLIP, MYLK, MZB1, MZT2B, NAA38, NAPG, NBDY, NCK1, NCK2, NCKAP1, NCOA4, NDFIP1, NDUFA6, NDUFAF3, NDUFB4, NDUFS5, NDUFV2, NECAB3, NET1, NFE2, NFE2L2, NICOL1, NINJ1, NME4, NMI, NOP53, NPAT, NRGN, NSMCE1, NSMCE3, NT5C3A, NUCB1, NUCB2, NUDT4, NXF3, OAZ1, ODC1, OLA1, OR2B6, ORAI1, ORAI2, OSBP2, OST4, OXTR, P4HB, PADI4, PAPOLA, PARD3, PARP14, PARVB, PBX1, PCMT1, PCP2, PCSK6, PDCD10, PDCD4, PDGFA, PDIA3, PDIA6, PDLIM1, PDZK1IP1, PECAM1, PF4, PF4V1, PFDN2, PFDN5, PFKP, PFN1, PGM1, PHF20L1, PHGDH, PHPT1, PIK3CB, PIP4P2, PIP5K1B, PKM, PLA2G4C, PLAAT1, PLD3, PLEC, PLEKHF2, PLEKHO1, PLP2, PNKD, PNMA1, PNRC2, POLR2E, POLR2G, POLR2L, POMP, PON2, PPBP, PPDPF, PPIA, PPIG, PPM1A, PPP1R12A, PPP1R18, PPP1R35, PPP4R2, PPP6R1, PRADC1, PRDX3, PRDX5, PRDX6, PRKAR1B, PRKAR2B, PRKCD, PROS1, PROSER2, PRR7, PSAP, PSMD2, PSMG2, PTCRA, PTGIR, PTMA, PTP4A2, PTPN18, PVALB, PYCR2, PYGL, R3HDM4, RAB27B, RAB31, RAB32, RAB33A, RAB3C, RAB6B, RABAC1, RAC2, RACK1, RAMP3, RANBP17, RAP1A, RAP1B, RAP2B, RASGRP2, RBBP6, RBIS, RBM17, RBM38, RBM39, RBM7, RBPMS2, RCHY1, RCOR3, RESF1, REXO2, RFLNB, RGCC, RGS10, RGS18, RGS3, RHOBTB1, RHOC, RIPOR2, RNF11, RNF19A, RNF212B, RNH1, RNPEPL1, ROCK2, ROGDI, RPA1, RPL10, RPL10A, RPL11, RPL12, RPL13, RPL13A, RPL18, RPL18A, RPL19, RPL21, RPL22, RPL22L1, RPL23A, RPL27A, RPL28, RPL29, RPL3, RPL32, RPL35, RPL36, RPL37, RPL37A, RPL39, RPL41, RPL6, RPL7, RPL7A, RPL8, RPL9, RPLP0, RPLP1, RPLP2, RPS11, RPS12, RPS13, RPS14, RPS16, RPS18, RPS19, RPS19BP1, RPS2, RPS20, RPS21, RPS23, RPS24, RPS26, RPS27, RPS27L, RPS28, RPS29, RPS3, RPS3A, RPS4X, RPS5, RPS6, RPS8, RPS9, RPSA, RPSA2, RSAD2, RSBN1L, RSRC2, RSU1, RUFY1, RYBP, S100A10, S100A12, S100A4, S100A6, S100A8, S100A9, SAMD14, SAT1, SAV1, SCGB1C2, SCN1B, SCP2, SDCCAG8, SDF2L1, SDHA, SEC11C, SEC14L1, SEC14L2, SECISBP2, SEL1L3, SELENOW, SELP, SEMA4D, SEPTIN4, SERAC1, SERF2, SF3B6, SFT2D1, SH2B2, SH3BGRL, SH3BGRL2, SH3BGRL3, SH3BP5, SIAH1, SIAH2, SLA2, SLC24A3, SLC25A6, SLC35B4, SLC35D3, SLC39A8, SLC40A1, SLC6A4, SLC9A9, SMC3, SMIM5, SMOX, SNCA, SND1, SNN, SNRPD2, SNRPN, SNW1, SNX2, SNX3, SNX9, SOD1, SOD2, SORT1, SPARC, SPINT2, SPNS3, SPOCD1, SPTB, SPX, SQSTM1, SREBF2, SREK1, SRGN, SRRM1, SRSF10, SRSF3, SRSF7, SSB, SSR4, STAM, STAT1, STK24, STON2, STX11, STX7, STXBP3, SULT1C4, SUMO3, SUSD1, SUSD3, SWI5, TACC3, TADA3, TAF10, TAF1D, TAGLN2, TAL1, TAOK3, TATDN3, TBC1D15, TBCB, TBK1, TBL1X, TBPL1, TCEAL9, TECR, TERF2IP, TFPI, THAP11, THBS1, THEM5, THUMPD1, TIA1, TIMP1, TLE5, TLK1, TLN1, TM2D2, TMBIM1, TMBIM6, TMCC2, TMEM106C, TMEM109, TMEM120B, TMEM129, TMEM140, TMEM158, TMEM204, TMEM230, TMEM40, TMEM50A, TMEM60, TMEM70, TMEM87B, TMEM91, TMSB10, TMSB4X, TNFAIP8, TNFRSF17, TNFSF13B, TNFSF4, TNS1, TOMM5, TOP1, TP53I3, TPI1, TPM1, TPM2, TPM4, TPP2, TPRKB, TPST2, TPT1, TRA2A, TRA2B, TRAPPC1, TRAPPC3L, TREML1, TRIM13, TRIM24, TRIM58, TRIM69, TSC22D1, TSC22D3, TSC22D4, TSLIG2, TSPAN33, TSPO, TST, TTYH3, TUBA1A, TUBA1B, TUBA1C, TUBA4A, TUBB1, TUBB2A, TUBB4B, TUT7, TXNIP, TXNL1, TXNL4B, TYROBP, UBA52, UBA7, UBAC2, UBALD2, UBB, UBC, UBE2B, UBE2F, UBE2L3, UBL4A, UBXN11, UBXN4, UCP2, UGP2, UIMC1, UPF2, UQCR11, URM1, UROD, USF2, USP15, USP18, VAMP5, VCL, VIL1, VIM, VPS8, VSIR, VWA8, WASF3, WDR1, WDR33, WFDC1, WSB1, WTAP, XAF1, XIRP2, YAF2, YBX1, YBX3, YIF1B, YOD1, YPEL3, YPEL5, YWHAE, YWHAH, ZC3H7A, ZCCHC17, ZFAND1, ZFAND6, ZFYVE21, ZGLP1, ZMYM5, ZNF175, ZNF24, ZNF267, ZNF280D, ZNF326, ZNF385C, ZNF431, ZNF451, ZNF778

Column: mmc5.xlsx-Coagulation-related_genes-Table_S4b_Upregulated_coagulation-related_genes_in_each_cell_type_of_integrated_COVID-19_data
Genes (87): ACVRL1, ADM, ANGPT2, ANGPTL4, ANXA1, APP, BMP2, BMPR2, CCL2, CCL5, CCR2, CD36, CD44, CD74, CDH5, COL4A1, COL4A2, CSF2RB, CXCL12, CXCL8, CXCR2, CXCR4, DLL4, EDN1, EDNRB, EFNB1, EFNB2, EPHB4, FN1, GP1BA, GP9, GRN, HBEGF, HSPG2, ICAM1, ICAM2, IL10, IL1B, IL3RA, ITGA2B, ITGA5, ITGA6, ITGA9, ITGAM, ITGAX, ITGB2, ITGB3, ITGB4, ITGB5, JAG2, JAM2, JAM3, KDR, LRP1, MDK, MERTK, NOTCH2, NOTCH4, NRP1, NRP2, PDGFA, PDGFB, PECAM1, PF4, PLXND1, PODXL, PPBP, PSAP, SDC2, SDC3, SELE, SELL, SELP, SEMA6A, SPN, SPP1, TEK, TGFB1, TGFBR2, THBS1, TLR4, TNFRSF1A, TNFRSF1B, TNXB, VCAM1, VEGFA, VWF

Column: mmc8.xlsx-Expression_of_key_genes-Table_S7b_Average_normalized_values_of_key_immune_genes_across_immune-mediated_diseases
Caption: cells were included after the integration of PBMC single-cell datasets (Figures 7A and S18; **Table S7**)  Table S7. Dynamic changes of abundances and signatures across immune-mediated diseases, relative to Figure 7
Genes (103): ACKR3, CCL18, CCL2, CCL20, CCL23, CCL25, CCL28, CCL3, CCL4, CCL5, CCR1, CCR10, CCR2, CCR3, CCR4, CCR5, CCR6, CCR7, CD4, CSF1R, CSF2RB, CXCL1, CXCL10, CXCL16, CXCL2, CXCL3, CXCL5, CXCL9, CXCR1, CXCR2, CXCR3, CXCR4, CXCR5, CXCR6, HLA-DMA, HLA-DMB, HLA-DOA, HLA-DOB, HLA-DPA1, HLA-DPB1, HLA-DQA1, HLA-DQA2, HLA-DQB1, HLA-DRA, HLA-DRB1, HLA-DRB5, IFI16, IFI44, IFIT1, IFIT3, IFITM3, IFNAR1, IFNAR2, IFNG, IFNGR1, IFNGR2, IL10, IL10RA, IL10RB, IL11RA, IL12RB1, IL12RB2, IL13RA1, IL15, IL15RA, IL16, IL17C, IL17RA, IL17RC, IL17RE, IL18, IL18R1, IL18RAP, IL1A, IL1B, IL1R1, IL1R2, IL1RAP, IL20RB, IL21R, IL23A, IL23R, IL24, IL27RA, IL2RA, IL2RB, IL2RG, IL31RA, IL36R, IL3RA, IL4R, IL5RA, IL6, IL6R, IL6ST, IL7, IL7R, ISG15, OAS1, PF4, PF4V1, PPBP, STAT1
